Gene lists read by software from the paper's tables and supplementary files (Rummagene). Names were converted to human gene symbols, whatever the organism studied; row order is not kept.

Genes (35): CYP2B6, F2, CYP3A5, HTR2C, IFNL3, HTR2A, IFNL4, UGT2B15, VKORC1, CACNA1S, ABCG2, CFTR, CYP2D6, CYP3A4, CYP4F2, DPYD, OPRM1, G6PD, RYR1, TPMT, UGT1A1, CYP2C9, CYP1A2, GRIK4, COMT, BCHE, DRD2, MTHFR, SLCO1B1, NAT2, SLC6A4, NUDT15, UGT1A4, F5, CYP2C19
Column: CPT-9999-0-s001.docx-0-Gene

Paper: PMC13744161
